Source: Rummagene, which extracts columns of genes from supplementary tables. Genes are given as human symbols even where the study used another organism, and not in the table's order.

Genes (5): RPL23 RPL27 RPS3 RPS6 RPS7
Column: cancers-17-02825.nxml-Table_2-Ribosomal_Protein

Paper: PMC12427379
